Paper: PMC9575515
Source: Rummagene, which extracts columns of genes from supplementary tables. Genes are given as human symbols even where the study used another organism, and not in the table's order.

Column: fnmol-15-1000183.nxml--Unnamed_1
Caption: that have been linked to the susceptibility of familial forms of ALS and FTD (**Table 1**)  ALS and FTD disease-associated gene mutations, their functions, and reported effects on neuromorphology and synapsesATXN2C9ORF72CCNFCHCHD10CHMP2BDCTN1FUSOPTNSIGMAR1SQSTM1TDP-43TBK1TIA1TREM2TUBA4AUBQLN2VCP
Genes (16): CHMP2B, VCP, TREM2, FUS, UBQLN2, TIA1, TUBA4A, SQSTM1, SIGMAR1, OPTN, ATXN2, TARDBP, CHCHD10, TBK1, CCNF, DCTN1
